Paper: PMC4914413
Gene lists read by software from the paper's tables and supplementary files (Rummagene). Names were converted to human gene symbols, whatever the organism studied; row order is not kept.

Column: v1.xml-Table_3-Gene_s
Genes (7): RIT1 EDNRA HCFC1 CAPZB POLR1A GRHL3 FOXE1
